Paper: PMC10065084
Source: Rummagene, which extracts columns of genes from supplementary tables. Genes are given as human symbols even where the study used another organism, and not in the table's order.

Column: jci-133-165673-s114.xlsx-up-regulated_genes_module-Module
Caption: Supplemental table 6
Genes (6): C6orf47 GPANK1 BAG6 CLIC1 PRB3 MSH5
